Source: Rummagene, which extracts columns of genes from supplementary tables. Genes are given as human symbols even where the study used another organism, and not in the table's order.

Genes (19): KRT27, KRT20, KRT17, KRT14, KRT24, KRT23, KRT18, KRT25, KRT15, KRT19, KRT3, KRT5, KRT26, KRT16, KRT4, KRT9, KRT10, KRT7, KRT1
Column: Table_2.xlsx-Diameter_of_the_inhibition_zone-Unnamed_4; Table_2.xlsx-Interpretation_of_result-Unnamed_4; fmicb-12-801292.nxml--Strains
Caption: were identified as K1∼K30 were found to be multidrug resistant (MDR) (not listed, see **Supplementary Table 2**)  Click here for additional data file

Paper: PMC8853720
